Paper: PMC7595139
Source: Rummagene, which extracts columns of genes from supplementary tables. Genes are given as human symbols even where the study used another organism, and not in the table's order.

Column: 41598_2020_75417_MOESM4_ESM.xlsx-Hoja1-SYMBOL
Caption: full list of associated SNPs, with their predicted consequences, is shown in Supplementary Table **S3**  Supplementary Table S3
Genes (14): ATPAF1 CADM3 CFAP45 CRP FGD5 GPBP1L1 LANCL3 MAST2 NASP NSUN4 OR10J1 PHF20L1 SLAMF9 WWP2

Column: 41598_2020_75417_MOESM4_ESM.xlsx-Hoja1-HGNC_ID
Caption: full list of associated SNPs, with their predicted consequences, is shown in Supplementary Table **S3**  Supplementary Table S3
Genes (13): ATPAF1 CADM3 CFAP45 FGD5 GPBP1L1 LANCL3 MAST2 NASP NSUN4 OR10J1 PHF20L1 SLAMF9 WWP2
